Paper: PMC9033829 (part 1 of 2)
Gene lists read by software from the paper's tables and supplementary files (Rummagene). Names were converted to human gene symbols, whatever the organism studied; row order is not kept.

Column: 41467_2022_29650_MOESM6_ESM.xlsx-Sheet1-Unnamed_1
Caption: MAGMA gene-based analysis annotated SNPs to 19,122 protein coding genes, of which there were 1**4**  Supplementary Data 4
Genes (1001): AARS1, ABCA1, ABCB11, ABCB9, ABCG4, ABHD1, ABHD12, ACADS, ACKR1, ACO2, ACP2, ACSL6, ADAP1, ADAR, ADARB1, ADCY3, ADORA2B, AFF4, AGAP3, AGBL2, AGBL5, AGPS, AIM2, AK4, AK5, AKIRIN2, AKT2, AKT3, ALDH1A2, ALPL, AMIGO3, AMN1, AMPD3, AMT, ANAPC5, ANGPTL3, ANKRA2, ANKS1A, ANXA6, AOC2, AOC3, AP4M1, APCS, APEH, APOBR, APOC1, APOC2, APOC4, APOE, APOLD1, AQP10, ARAP1, ARFGAP2, ARFRP1, ARHGAP1, ARHGEF28, ARID1A, ARID2, ARIH2, ARL14EP, ARMC7, ARPC1A, ARPC1B, ARPP21, ASGR1, ASPHD1, ATG13, ATG16L2, ATP2A1, ATP5MF, ATP5MF-PTCD1, ATP6V0A1, ATP6V0B, ATP8B2, ATRAID, ATXN2L, B3GNT4, B4GAT1, BAAT, BABAM2, BAIAP2L2, BAZ1B, BCAM, BCL3, BCL7B, BDNF, BECN1, BGLAP, BHMT, BHMT2, BICDL1, BIN3, BLK, BLOC1S3, BMAL1, BMP8A, BMPR2, BRMS1, BSN, BUD31, C12orf43, C17orf58, C19orf47, C1QTNF4, C1orf54, C2CD4A, C3orf18, C3orf62, C8orf58, C8orf74, CA11, CABP1, CACNA2D2, CAD, CADM3, CAMK2G, CAMKK2, CAMKV, CARD9, CASKIN1, CAVIN1, CBL, CBLC, CBR1, CBX6, CBY1, CCAR2, CCDC121, CCDC134, CCDC171, CCDC18, CCDC71, CCDC85B, CCNL1, CCNP, CD19, CD248, CD300LF, CD33, CDC42SE2, CDK2AP1, CDKN1B, CEACAM16, CEACAM19, CELF1, CELSR2, CENPA, CENPM, CENPO, CENPS, CENPS-CORT, CENPV, CENPW, CEP192, CFAP141, CFAP45, CFL1, CGREF1, CHLSN, CHMP1A, CHRNB2, CHRNB4, CIB4, CILP2, CIMIP7, CISH, CIT, CKAP5, CKM, CLASRP, CLDN23, CLEC18A, CLIP1, CLN3, CLPTM1, CLTC, CNIH2, CNOT12, CNPY4, CNTN2, COASY, COBLL1, COL10A1, COPS6, COPZ2, COQ5, CORT, COX19, COX6A1, CPNE4, CPSF4, CPSF6, CREB3L4, CRP, CRTAC1, CRTC2, CSDC2, CSTPP1, CTSA, CTSB, CTSW, CTU1, CUX1, CWF19L2, CYFIP2, CYP26A1, CYP26C1, CYP2A6, CYP2W1, CYP3A4, CYP3A5, CYP3A7, DAG1, DAGLA, DALRD3, DBP, DCAF4, DCAF7, DDB2, DDX17, DDX19A, DEFB134, DEFB135, DENND4B, DESI1, DFFA, DGKH, DGKZ, DHRS9, DHX40, DIABLO, DIRAS1, DMC1, DMGDH, DMXL2, DNAH17, DNAJB7, DNAJC1, DNAJC27, DNAJC5G, DNAJC6, DNAL1, DNAL4, DNASE1L2, DNLZ, DNMT1, DOCK3, DOCK7, DOK7, DPF3, DPYSL5, DR1, DRC12, DSTYK, DUSP1, DUSP23, DYNLL1, EBF1, ECE1, ECM1, EEF1D, EFR3B, EGR3, EHBP1L1, EIF2B4, EIF4G3, ELL, ELP6, EMILIN1, EML2, ENTPD6, ENTR1, EP300, EPB42, EPM2AIP1, ERCC1, ERCC2, ERGIC1, ERI1, EVI5, EXOC6, F2, FABP1, FADS1, FADS2, FAM114A2, FAM167A, FAM177A1, FAM180B, FAM220A, FAM227A, FAM86B1, FANCA, FARP2, FBLN7, FBXL17, FBXO36, FCER1A, FCHSD2, FCRL6, FDFT1, FEN1, FIBP, FLAD1, FNBP1L, FNBP4, FNDC10, FNDC11, FNDC4, FNIP1, FOLH1, FOS, FOSB, FOSL1, FOSL2, FOXP1, FRK, FRMD5, FSHB, FST, FTO, FUT1, FUT2, FZD9, GADD45G, GAL3ST3, GAL3ST4, GALNT4, GATA4, GATAD2A, GATAD2B, GATC, GCKR, GCN1, GCSAML, GDF9, GDPD1, GDPD3, GEMIN7, GFI1, GIMAP4, GIMAP6, GIMAP7, GINM1, GINS1, GLS2, GMEB2, GMPPB, GNAT1, GNG7, GOLGA4, GORASP2, GPATCH3, GPC2, GPER1, GPN1, GPN2, GPR146, GPR4, GPR61, GPX1, GRIA1, GSDMD, GSK3B, GTF3C2, GTPBP1, GYS2, H3-5, HAX1, HDLBP, HEATR4, HEATR5B, HELZ2, HEMK1, HEYL, HGFAC, HINT3, HIRIP3, HLX, HNF1A, HNRNPC, HP1BP3, HPN, HSD17B1, HSD17B12, HYCC1, ICE2, IFRD2, IFT172, IFT70A, IFT70B, IGF2BP1, IGSF23, IHO1, IKZF2, IKZF3, IL18R1, IL18RAP, IL1B, IL1R1, IL1R2, IL1RN, IL20RB, IL27, IL33R, IL36A, IL36B, IL36G, IL36R, IL36RN, IL37, IL38, IL4R, IL6, IL6R, IMPDH2, INKA1, INKA2, INO80E, INPP5E, INTS3, IP6K1, IP6K2, IREB2, IRF2BP1, IRF5, ITPR1, IZUMO1, JAK1, JAZF1, JMY, JOSD1, JPH2, JPT1, JTB, KAT5, KATNA1, KBTBD4, KCNK3, KCNN3, KCTD13, KDELR3, KDF1, KDM2B, KDM4A, KHK, KIAA2012, KIF9, KLC2, KLC3, KLF10, KLHDC8B, KLHL18, KMT5A, KRTCAP3, L3MBTL3, LAMB2, LAMP1, LAMTOR4, LAT, LATS1, LCMT2, LEAP2, LEPR, LEPROT, LGR4, LIMD2, LIME1, LIN7C, LIPA, LIPC, LKAAEAR1, LRP11, LRP4, LRRC25, LRRC43, LRRFIP2, LSMEM2, LTAP1, LYSMD2, LZIC, MACF1, MADD, MAFF, MAML3, MAMSTR, MAP3K1, MAP3K10, MAP3K3, MAP3K8, MAP4K4, MAPK3, MAPKAPK3, MAPRE3, MARK4, MAU2, MBLAC1, MBNL1, MC4R, MCAM, MCC, MCM7, MED24, MEI1, MEIS1, MERTK, METAP2, MFAP3, MFHAS1, MIB2, MIDEAS, MIER3, MIP, MLEC, MLH1, MLLT10, MLX, MLXIPL, MMP23B, MON1A, MPPED2, MPV17, MROH6, MRPL33, MRPL4, MRPL50, MS4A2, MS4A3, MS4A4A, MS4A4E, MS4A6A, MSI1, MSL2, MSRA, MTARC1, MTCH2, MTF2, MTMR4, MTMR9, MYBPC3, MYBPHL, MYEOV, MYO1C, MYPOP, MYRF, MYT1, NAGLU, NANP, NBEAL2, NBPF3, NCK1, NCKIPSD, NCOA1, NCOR1, NDST2, NDUFAF3, NDUFS3, NECTIN2, NEIL2, NEK6, NEK7, NFAT5, NFATC2IP, NFE2L1, NFE2L2, NFKB1, NHERF4, NICN1, NINL, NLRP3, NLRX1, NMNAT1, NOB1, NOP58, NOTCH1, NPAS4, NPTXR, NQO1, NR0B2, NR1H3, NRBP1, NSMCE2, NT5C, NT5DC1, NTHL1, NTN5, NUCLEOLIN, NUDC, NUMB, NUP160, NUP210L, NUP43, NUPR1, NYNRIN, OASL, OIT3, ONECUT1, ONECUT2, OOSP2, OPA3, OPRL1, OR2C3, OR4A16, OR4C12, OR4C3, OR4P4, OR5AK2, OR5M1, OST4, OVOL1, P2RX4, P2RX7, P4HA2, P4HTM, PABPC4, PACS1, PACSIN3, PAPLN, PAPOLA, PAQR6, PATJ, PAX8, PBX4, PBXIP1, PCCB, PCIF1, PCMT1, PCMTD2, PCNX3, PDAP1, PDE10A, PDE4B, PDLIM4, PEX14, PGS1, PHB1, PHF5A, PHOSPHO1, PIGL, PIGV, PINX1, PKD1, PKD2, PLA2G1B, PLA2G6, PLCG1, PLD3, PLEKHG6, PLEKHH3, PLTP, PMF1, PMF1-BGLAP, PMM1, PMPCA, PMVK, POC1B, POC1B-GALNT4, POLR1G, POLR3H, POM121, POMC, POP5, PPM1E, PPM1G, PPM1N, PPP1R13L, PPP1R37, PPP1R3B, PPP2R3A, PREB, PRKAR2A, PROS1, PRPF3, PRR11, PRR30, PRSS55, PSD4, PSEN1, PSMB7, PSMC3, PSMC3IP, PSMD3, PSRC1, PTCD1, PTPMT1, PTPN2, PTPN23, PTPRF, PTPRJ, PTRH2, PTRHD1, PVR, PXN, PYCR3, PYGB, PYGO2, PYHIN1, QARS1, QRICH1, RAB13, RAB1B, RAB26, RAB35, RAB37, RAB4B, RABEP2, RAC1, RAD51C, RAD54L2, RANBP17, RANGAP1, RAPGEF6, RAPSN, RARB, RASIP1, RAVER2, RBBP5, RBKS, RBM25, RBM5, RBM6, RBMS2, RBX1, RELA, RELB, REPIN1, RERE, RETREG3, REV3L, RGS12, RGS17, RGS19, RGS6, RHOA, RNASEH2C, RNF10, RNF43, RNMT, RORA, RP1L1, RPL18, RPL22L1, RPLP0, RPRD2, RPS27, RPS6KA1, RPS6KB1, RREB1, RTN2, RTN4RL1, S100A14, S100A16, S1PR2, SALL1, SART1, SBK1, SBNO1, SCAF11, SCAF4, SCAP, SCG3, SEC16A, SEC16B, SEC24C, SEH1L, SEMA3F, SEPTIN2, SERPINA1, SERPINA6, SERPINF2, SETD2, SETD4, SETD5, SF3B2, SFN, SGF29, SGIP1, SHC1, SHE, SHROOM1, SIGLEC9, SIGLECL1, SIPA1, SIPA1L3, SIRT4, SKA2, SKAP1, SKIDA1, SLAMF8, SLC25A17, SLC25A20, SLC25A44, SLC27A3, SLC2A2, SLC2A4RG, SLC30A3, SLC35F6, SLC35G2, SLC35G5, SLC38A4, SLC39A1, SLC39A13, SLC4A1AP, SLC5A6, SLC60A2, SLC9A4, SMARCA4, SMARCC2, SMG5, SMG8, SMIM14, SNAPC4, SNU13, SNX17, SOCS3, SOWAHA, SOX18, SOX5, SOX7, SP3, SP5, SPATA2L, SPATA31H1, SPHK2, SPHKAP, SPI1, SPNS1, SPPL3, SPRYD4, SRGAP3, SRSF9, SSBP4, ST13, ST3GAL3, ST8SIA3, STAG1, STARD10, STAT3, STAT5A, STEAP1B, STRN, STX19, SUGP1, SULT1A1, SULT1A2, SUMO2, SUN2, SUPT4H1, SUPT7L, SURF6, SYT4, TACO1, TAF4, TAF6, TAGLN2, TAOK2, TARS2, TBL1XR1, TBL2, TCEA2, TCF23, TCP11, TCTA, TDRD10, TEF, TES, TEX14, THNSL2, THUMPD3, TIGD5, TLCD2, TLK1, TLR1, TLR10, TM6SF2, TMED5, TMEM151A, TMEM184B, TMEM214, TMEM219, TMEM233, TMEM258, TMEM62, TMEM81, TMEM87B, TMEM89, TNFAIP3, TNFRSF1A, TNFRSF6B, TNIP1, TNKS, TNKS2, TOB2, TOMM22, TOMM40, TOMM7, TOP1, TOP2B, TPM3, TRAF3IP2, TRAIP, TRAPPC14, TRAPPC6A, TRIAP1, TRIB1, TRIM37, TRIM54, TRIM74, TRIP12, TRMT11, TRNP1, TSC2, TSPYL4, TTBK2, TTC19, TTLL6, TUBD1, TUBG1, TUBG2, TUBGCP4, UBA7, UBAP2L, UBE2Q1, UBE4B, UCKL1, UNC119B, UQCRC1, UQCRQ, USP1, USP19, USP4, USP44, UTP15, VEPH1, VIT, VMP1, VPS13C, VPS33A, VPS9D1, VWA8, WDR6, WDR81, WDR87, WWP2, XKR6, XPNPEP3, XRCC6, YIF1A, YWHAE, ZBED8L, ZBTB46, ZBTB7B, ZBTB7C, ZC3H7B, ZCCHC2, ZDHHC18, ZFP30, ZFYVE1, ZGPAT, ZHX3, ZKSCAN1, ZKSCAN5, ZMIZ1, ZMIZ2, ZNF112, ZNF180, ZNF226, ZNF227, ZNF233, ZNF234, ZNF235, ZNF276, ZNF281, ZNF296, ZNF3, ZNF335, ZNF383, ZNF394, ZNF408, ZNF512, ZNF513, ZNF527, ZNF540, ZNF569, ZNF570, ZNF571, ZNF573, ZNF585B, ZNF607, ZNF644, ZNF652, ZNF655, ZNF775, ZNF789, ZNF793, ZNF875, ZSCAN21, ZSCAN25, ZSWIM7, ZSWIM8, ZZEF1

Column: 41467_2022_29650_MOESM4_ESM.xlsx-Sheet1-Unnamed_2
Caption: There was 91 (34%) loci with <10 variants within the 95% credible set. In **2**  Supplementary Data 2
Genes (141): ABCA1, ABCG2, ABO, ADARB1, ADCY3, ADCY5, AFF4, AK7, AKT3, ALDH1A2, AMPD3, ANKS1A, APOH, APOLD1, ARHGAP10, ARHGAP33, ARHGEF28, ASGR1, BAZ1B, BMAL1, BPTF, CAMTA1, CARM1, CBL, CCDC171, CD33, CDHR3, CELSR2, COBLL1, CPNE4, CRTAC1, CUX1, CWF19L2, CYFIP2, CYP2A6, CYP2W1, DDB2, DOCK7, EBF1, EXOC6B, FANCA, FARP2, FBXL17, FOXP1, FRK, FTO, FUT2, GCKR, GNG7, GPR137B, GRIA1, GSDMD, GTF2I, GYS2, HGFAC, HNF1B, HNF4A, HNRNPC, HYKK, IL1R1, IL4R, IL6R, ITPR1, JAZF1, JMY, JOSD1, KCND3, KCTD13, L3MBTL3, LEPR, LIME1, LIPA, LYZ, MAML3, MAP1A, MBNL1, MEIS1, MIB2, MLLT10, MRPS21, NCOR1, NEK6, NLRP3, NOP58, NPEPL1, NR1H4, NR1I2, NUCLEOLIN, NYNRIN, OR4C11, ORC3, PACS1, PDE10A, PDLIM2, PGM5, PTBP1, PTPRF, PYGB, QSER1, RAC1, RANBP17, RARB, RBMS2, RGS17, RGS6, RREB1, SCAF11, SCN4A, SERPINA1, SETD5, SLC38A4, SLITRK6, SNAPC4, SOX6, SPHKAP, SSTR5, STAT3, TAF4, TBL1XR1, TFEB, THRB, TLK1, TM6SF2, TMCC2, TNFRSF1A, TNIP1, TRIP12, UBE4B, UBP1, USP20, VMP1, VPS13C, YTHDC2, ZBTB7C, ZCCHC2, ZDHHC18, ZFPM1, ZMIZ2, ZNF573, ZSWIM8, ZZEF1

Column: 41467_2022_29650_MOESM3_ESM.xlsx-Sheet1-Unnamed_6
Caption: meta-analysed UKB GWAS results with summary statistics from published CHARGE GWAS meta-analysis and identified 48,9**1**  Supplementary Data 1
Genes (142): ABCA1, ABCG2, ABO, ADARB1, ADCY3, ADCY5, AFF4, AK7, AKT3, ALDH1A2, AMPD3, ANKS1A, APOH, APOLD1, ARHGAP10, ARHGAP33, ARHGEF28, ASGR1, BAZ1B, BMAL1, BPTF, CAMTA1, CARM1, CBL, CCDC171, CD33, CDHR3, CELSR2, COBLL1, CPNE4, CRTAC1, CUX1, CWF19L2, CYFIP2, CYP2A6, CYP2W1, DDB2, DOCK7, EBF1, EXOC6B, FANCA, FARP2, FBXL17, FOXP1, FRK, FTO, FUT2, GCKR, GNG7, GPR137B, GRIA1, GSDMD, GTF2I, GYS2, HGFAC, HNF1B, HNF4A, HNRNPC, HSD17B12, HYKK, IL1R1, IL4R, IL6R, ITPR1, JAZF1, JMY, JOSD1, KCND3, KCTD13, L3MBTL3, LEPR, LIME1, LIPA, LYZ, MAML3, MAP1A, MBNL1, MEIS1, MIB2, MLLT10, MRPS21, NCOR1, NEK6, NLRP3, NOP58, NPEPL1, NR1H4, NR1I2, NUCLEOLIN, NYNRIN, OR4C11, ORC3, PACS1, PDE10A, PDLIM2, PGM5, PTBP1, PTPRF, PYGB, QSER1, RAC1, RANBP17, RARB, RBMS2, RGS17, RGS6, RREB1, SCAF11, SCN4A, SERPINA1, SETD5, SLC38A4, SLITRK6, SNAPC4, SOX6, SPHKAP, SSTR5, STAT3, TAF4, TBL1XR1, TFEB, THRB, TLK1, TM6SF2, TMCC2, TNFRSF1A, TNIP1, TRIP12, UBE4B, UBP1, USP20, VMP1, VPS13C, YTHDC2, ZBTB7C, ZCCHC2, ZDHHC18, ZFPM1, ZMIZ2, ZNF573, ZSWIM8, ZZEF1

Column: 41467_2022_29650_MOESM5_ESM.xlsx-Sheet1-Supplementary_Data_3_Genes_significantly_associated_to_CRP_associated_genetic_variants_in_gene_based_test_using_MAGMA
Caption: in LD with the significant SNPs are located within intronic and intergenic regions (Fig. **3**)  Supplementary Data 3
Genes (1372): AARS1, ABCA1, ABCB11, ABCB9, ABCG4, ABHD1, ABHD12, ACADS, ACKR1, ACO2, ACOT4, ACOT6, ACOXL, ACP2, ACSL6, ADAP1, ADAR, ADARB1, ADCY3, ADCY9, ADORA2B, AFF4, AGAP3, AGAP5, AGBL2, AGBL5, AGPS, AIM2, AIP, AK4, AK5, AK7, AKIRIN2, AKT2, AKT3, ALDH1A2, ALPL, AMIGO3, AMN1, AMPD3, AMT, ANAPC5, ANGPTL3, ANK3, ANKRA2, ANKRD52, ANKS1A, ANXA4, ANXA6, AOC2, AOC3, AP4M1, APCS, APEH, APOBR, APOC1, APOC2, APOC4, APOE, APOF, APOLD1, AQP10, ARAP1, ARFGAP2, ARFRP1, ARHGAP1, ARHGEF28, ARID1A, ARID2, ARIH2, ARL14EP, ARMC7, ARPC1A, ARPC1B, ARPP21, ARTN, ASGR1, ASPHD1, ATG13, ATG16L2, ATP2A1, ATP5MF, ATP5MF-PTCD1, ATP6V0A1, ATP6V0B, ATP6V1G3, ATP8B2, ATP9A, ATRAID, ATXN2L, AUTS2, B3GAT3, B3GNT4, B4GAT1, BAAT, BABAM2, BAHD1, BAIAP2L2, BAZ1B, BCAM, BCL2L13, BCL3, BCL7B, BDNF, BECN1, BGLAP, BHMT, BHMT2, BICDL1, BIN3, BLK, BLOC1S3, BMAL1, BMP8A, BMPR2, BNIPL, BPTF, BRMS1, BSN, BUD31, C12orf43, C17orf107, C17orf58, C19orf47, C1QTNF4, C1orf54, C1orf56, C22orf31, C2CD4A, C3orf18, C3orf62, C8orf58, C8orf74, CA11, CAB39L, CABP1, CABP4, CACNA1D, CACNA2D2, CAD, CADM3, CAMK2G, CAMKK2, CAMKV, CAPN1, CARD9, CARNS1, CARS2, CASKIN1, CATSPER1, CAVIN1, CBL, CBLC, CBR1, CBX6, CBY1, CCAR2, CCDC12, CCDC121, CCDC134, CCDC171, CCDC18, CCDC32, CCDC71, CCDC85B, CCDC9B, CCNL1, CCNP, CCT2, CD19, CD248, CD300A, CD300LF, CD33, CDADC1, CDC42EP2, CDC42SE1, CDC42SE2, CDHR4, CDK10, CDK11B, CDK2AP1, CDKN1B, CEACAM16, CEACAM19, CELF1, CELSR2, CENPA, CENPM, CENPO, CENPS, CENPS-CORT, CENPV, CENPW, CENPX, CEP192, CFAP141, CFAP45, CFL1, CGREF1, CH25H, CHADL, CHID1, CHLSN, CHMP1A, CHRNB2, CHRNB4, CHRNE, CHST14, CHTF8, CIART, CIB4, CILP2, CIMIP2C, CIMIP7, CISH, CIT, CKAP5, CKM, CKS1B, CLASRP, CLDN23, CLEC18A, CLIP1, CLN3, CLOCK, CLPTM1, CLTC, CMIP, CNIH2, CNOT1, CNOT12, CNOT4, CNPY2, CNPY4, CNTN2, COASY, COBLL1, COL10A1, COL7A1, COPS6, COPZ2, COQ10A, COQ5, COQ8A, CORO1B, CORO7, CORO7-PAM16, CORT, COX19, COX6A1, CPB2, CPNE4, CPSF4, CPSF6, CRB2, CREB3L1, CREB3L3, CREB3L4, CRK, CRP, CRTAC1, CRTC2, CS, CSDC2, CSF2, CSF3, CSNK1G2, CST6, CSTPP1, CTSA, CTSB, CTSW, CTU1, CUX1, CUX2, CWF19L2, CYFIP2, CYP26A1, CYP26C1, CYP2A6, CYP2W1, CYP3A4, CYP3A5, CYP3A7, DAG1, DAGLA, DAGLB, DALRD3, DBP, DCAF4, DCAF5, DCAF7, DCC, DDB2, DDX17, DDX19A, DEDD, DEFB134, DEFB135, DEFB136, DEMA1, DENND4B, DEPTOR, DESI1, DFFA, DGAT2, DGKH, DGKZ, DHRS9, DHX40, DIABLO, DIRAS1, DLL3, DMC1, DMGDH, DMXL2, DNAH17, DNAJA3, DNAJB7, DNAJC1, DNAJC27, DNAJC5G, DNAJC6, DNAL1, DNAL4, DNASE1L2, DNLZ, DNMT1, DOCK3, DOCK7, DOK7, DPF2, DPF3, DPH1, DPYSL5, DR1, DRC12, DSTYK, DUSP1, DUSP23, DYNLL1, EBF1, ECE1, ECM1, EEF1D, EEF1G, EFR3B, EGR3, EHBP1L1, EIF2B4, EIF3C, EIF3CL, EIF4G3, EIF5A2, ELL, ELP6, EMILIN1, EML2, EML3, EMSY, ENTPD6, ENTR1, EP300, EPB42, EPM2AIP1, ERCC1, ERCC2, ERGIC1, ERI1, ERMP1, ESR1, ESYT1, EVI5, EXD2, EXOC6, EXOSC6, F2, FABP1, FADS1, FADS2, FAM114A2, FAM13B, FAM167A, FAM177A1, FAM180B, FAM220A, FAM227A, FAM86B1, FANCA, FARP2, FBLN7, FBXL17, FBXO11, FBXO36, FBXO46, FCER1A, FCHO2, FCHSD2, FCRL6, FDFT1, FEN1, FGF21, FGFR1, FIBP, FKBP8, FLAD1, FMO3, FNBP1L, FNBP4, FNDC10, FNDC11, FNDC4, FNIP1, FOLH1, FOS, FOSB, FOSL1, FOSL2, FOXA3, FOXD4L1, FOXP1, FRAT1, FREM1, FRK, FRMD5, FSHB, FST, FTO, FUT1, FUT2, FZD9, G6PC1, GABPB2, GADD45G, GAL3ST3, GAL3ST4, GALNT4, GATA4, GATAD2A, GATAD2B, GATC, GCK, GCKR, GCN1, GCSAML, GDF15, GDF9, GDPD1, GDPD3, GEMIN7, GFI1, GHSR, GIMAP4, GIMAP6, GIMAP7, GINM1, GINS1, GIP, GK5, GLS2, GMEB2, GMPPB, GNAT1, GNG7, GOLGA4, GORASP2, GPATCH3, GPC2, GPC6, GPER1, GPN1, GPN2, GPR146, GPR152, GPR4, GPR61, GPSM1, GPX1, GRIA1, GRID2IP, GRM2, GSDMD, GSK3B, GSTT2B, GSX2, GTF2H2, GTF2IRD2, GTF2IRD2B, GTF3C2, GTPBP1, GYS2, H3-5, HAS3, HAX1, HCN4, HDLBP, HEATR4, HEATR5B, HELZ2, HEMK1, HEYL, HGFAC, HIC1, HINT3, HIRIP3, HIVEP1, HIVEP2, HIVEP3, HLX, HNF1A, HNF4A, HNRNPC, HP1BP3, HPN, HRH1, HSD17B1, HSD17B12, HTR3E, HYCC1, ICE2, IFRD2, IFT172, IFT70A, IFT70B, IGF1R, IGF2BP1, IGSF23, IHO1, IKZF2, IKZF3, IL18R1, IL18RAP, IL1B, IL1R1, IL1R2, IL1RN, IL20RB, IL22RA1, IL23A, IL27, IL31, IL33R, IL36A, IL36B, IL36G, IL36R, IL36RN, IL37, IL38, IL4R, IL6, IL6R, IMPDH2, IMPG2, ING1, INKA1, INKA2, INO80E, INPP4B, INPP5E, INTS3, IP6K1, IP6K2, IPO13, IPO9, IREB2, IRF2BP1, IRF2BPL, IRF5, ISL2, ISYNA1, ITCH, ITPKA, ITPR1, IZUMO1, JAK1, JAKMIP3, JAZF1, JMY, JOSD1, JPH2, JPT1, JTB, KAT5, KATNA1, KBTBD4, KCNG3, KCNK3, KCNN3, KCTD13, KDELR2, KDELR3, KDF1, KDM2B, KDM4A, KHK, KIAA2012, KIF3C, KIF9, KIT, KLC2, KLC3, KLF10, KLHDC8B, KLHL18, KMT5A, KRTCAP2, KRTCAP3, L3MBTL3, LAMA2, LAMB2, LAMP1, LAMTOR2, LAMTOR4, LAT, LATS1, LCMT2, LEAP2, LENEP, LEPR, LEPROT, LGR4, LIMD2, LIME1, LIN28A, LIN7C, LIPA, LIPC, LKAAEAR1, LMNTD2, LPAR2, LRP11, LRP4, LRRC25, LRRC43, LRRFIP2, LSMEM2, LTAP1, LTBP3, LTK, LYL1, LYSMD2, LZIC, MACF1, MADD, MAFF, MAML3, MAMSTR, MAP1LC3A, MAP2K6, MAP3K1, MAP3K10, MAP3K3, MAP3K8, MAP4K4, MAPK3, MAPK8IP3, MAPKAPK3, MAPRE3, MARK4, MAU2, MBLAC1, MBNL1, MC4R, MCAM, MCC, MCM7, MED24, MEI1, MEIS1, MERTK, METAP2, METTL9, MFAP3, MFHAS1, MIB2, MICAL3, MIDEAS, MIER3, MINK1, MIP, MLEC, MLH1, MLLT10, MLLT11, MLX, MLXIPL, MMP23B, MMP9, MON1A, MPPED2, MPV17, MROH6, MRPL33, MRPL4, MRPL50, MS4A2, MS4A3, MS4A4A, MS4A4E, MS4A6A, MSI1, MSL2, MSRA, MST1, MST1R, MTA2, MTA3, MTARC1, MTCH2, MTF2, MTMR4, MTMR9, MTX1, MUC1, MYBPC3, MYBPHL, MYEOV, MYH11, MYL6, MYL6B, MYO1C, MYPOP, MYRF, MYT1, NAA40, NABP2, NAGLU, NAIP, NANOS2, NANP, NAPRT, NAT2, NAXD, NBEAL2, NBPF3, NCF1, NCK1, NCKIPSD, NCOA1, NCOA6, NCOR1, NCOR2, NDRG4, NDST2, NDUFAF3, NDUFS3, NECTIN2, NEIL2, NEK6, NEK7, NEURL1, NFAT5, NFATC2IP, NFE2L1, NFE2L2, NFIA, NFIX, NFKB1, NHERF1, NHERF4, NICN1, NINL, NIT1, NKPD1, NLRP3, NLRX1, NMNAT1, NOB1, NOP58, NOTCH1, NPAS4, NPBWR2, NPC1, NPIPB6, NPIPB7, NPIPB8, NPIPB9, NPTXR, NQO1, NR0B2, NR1H3, NR1H4, NRBP1, NSMCE2, NT5C, NT5DC1, NTHL1, NTM, NTN5, NUCLEOLIN, NUDC, NUMB, NUP160, NUP210L, NUP43, NUPR1, NYNRIN, OASL, OCSTAMP, OIT3, ONECUT1, ONECUT2, OOSP2, OPA3, OPRL1, OR10J1, OR10J5, OR2B11, OR2C3, OR4A16, OR4A47, OR4B1, OR4C12, OR4C13, OR4C3, OR4C46, OR4C5, OR4P4, OR4S1, OR4X2, OR5AK2, OR5AP2, OR5AR1, OR5D14, OR5J2, OR5M1, OR5M11, OR5T1, OR5T2, OR8J1, OR8J3, OR8K5, OR8U1, OR9G1, OR9G4, OSGIN1, OST4, OVOL1, OXR1, P2RX4, P2RX7, P2RY12, P4HA2, P4HTM, PA2G4, PABPC4, PACS1, PACSIN3, PAM16, PAN2, PAPLN, PAPOLA, PAQR6, PATJ, PAX8, PBX4, PBXIP1, PCCB, PCED1B, PCIF1, PCMT1, PCMTD2, PCNX3, PDAP1, PDE10A, PDE11A, PDE4B, PDLIM2, PDLIM4, PDS5B, PEX14, PFDN2, PFKFB2, PGS1, PHB1, PHF5A, PHLDB1, PHOSPHO1, PIGL, PIGV, PIK3C2B, PINX1, PITPNA, PKD1, PKD2, PKD2L2, PLA2G12B, PLA2G1B, PLA2G6, PLCG1, PLCG2, PLD2, PLD3, PLEKHG2, PLEKHG6, PLEKHH3, PLPPR3, PLTP, PMF1, PMF1-BGLAP, PMM1, PMPCA, PMVK, PNMA1, PNPLA3, POC1B, POC1B-GALNT4, POLA2, POLR1G, POLR3H, POM121, POMC, POP5, PPL, PPM1E, PPM1G, PPM1N, PPP1R13L, PPP1R37, PPP1R3B, PPP2R2D, PPP2R3A, PPP5C, PPP6R2, PREB, PRKAB1, PRKAR2A, PRKD1, PROS1, PRPF3, PRR11, PRR30, PRSS55, PRUNE1, PSD4, PSEN1, PSMB6, PSMB7, PSMC3, PSMC3IP, PSMD3, PSME3, PSRC1, PTCD1, PTCH1, PTH1R, PTPMT1, PTPN2, PTPN23, PTPRCAP, PTPRF, PTPRJ, PTRH2, PTRHD1, PVR, PXN, PYCR3, PYGB, PYGO2, PYHIN1, QARS1, QRICH1, RAB13, RAB1B, RAB26, RAB35, RAB37, RAB4B, RABEP2, RAC1, RAD23B, RAD51C, RAD54L2, RANBP17, RANGAP1, RAPGEF6, RAPSN, RARB, RASIP1, RASSF7, RAVER2, RBBP5, RBKS, RBM25, RBM5, RBM6, RBMS2, RBX1, REEP3, RELA, RELB, REPIN1, RERE, RETREG3, REV3L, RGS12, RGS17, RGS19, RGS6, RHOA, RHOC, RIC1, RMC1, RNASEH2C, RNF10, RNF123, RNF41, RNF43, RNFT1, RNMT, ROM1, RORA, RP1L1, RPL18, RPL22L1, RPL41, RPLP0, RPRD1B, RPRD2, RPS16, RPS27, RPS6KA1, RPS6KB1, RPS6KB2, RPUSD2, RREB1, RTEL1, RTN2, RTN4RL1, RXRA, S100A14, S100A16, S1PR2, SACK1E, SALL1, SANBR, SART1, SBK1, SBNO1, SCAF11, SCAF4, SCAP, SCAPER, SCARB1, SCG3, SCNN1A, SCYL1, SEC16A, SEC16B, SEC24C, SEH1L, SELENOV, SEMA3F, SEMA6C, SEPTIN14, SEPTIN2, SERPINA1, SERPINA6, SERPINF2, SERTAD2, SETD2, SETD4, SETD5, SETD6, SF3B2, SFN, SGF29, SGIP1, SH2B1, SHC1, SHE, SHISA4, SHROOM1, SIGIRR, SIGLEC9, SIGLECL1, SIPA1, SIPA1L3, SIRT4, SKA2, SKAP1, SKIDA1, SLAMF8, SLC14A2, SLC17A8, SLC25A17, SLC25A20, SLC25A44, SLC25A45, SLC27A3, SLC2A2, SLC2A4, SLC2A4RG, SLC30A3, SLC35E2B, SLC35F6, SLC35G2, SLC35G5, SLC38A4, SLC39A1, SLC39A13, SLC39A5, SLC4A1AP, SLC4A8, SLC5A6, SLC60A2, SLC9A4, SMAD3, SMARCA4, SMARCC2, SMG5, SMG8, SMIM14, SMN1, SNAPC4, SNU13, SNX17, SNX19, SOCS2, SOCS3, SOD1, SOWAHA, SOX18, SOX5, SOX7, SP3, SP5, SPACA4, SPATA2L, SPATA31H1, SPHK2, SPHKAP, SPI1, SPNS1, SPPL3, SPRYD4, SPX, SRGAP3, SRSF9, SSBP4, ST13, ST3GAL2, ST3GAL3, ST8SIA3, STAG1, STARD10, STAT2, STAT3, STAT5A, STEAP1B, STK25, STMN3, STRN, STX19, STX1A, SUGP1, SULF2, SULT1A1, SULT1A2, SULT2B1, SUMO2, SUN2, SUPT4H1, SUPT5H, SUPT7L, SURF6, SYT4, TACO1, TAF4, TAF6, TAFA2, TAGLN2, TAOK2, TARS2, TBL1XR1, TBL2, TBX2, TCEA2, TCF23, TCP11, TCTA, TDRD10, TEF, TENT5B, TES, TEX14, TEX264, TEX29, TFEB, TGFBR3L, THBS3, THNSL2, THRB, THUMPD3, TIGD3, TIGD5, TIMM50, TIPE3, TKT, TLCD2, TLK1, TLR1, TLR10, TM6SF2, TMED5, TMEM134, TMEM151A, TMEM176A, TMEM18, TMEM184B, TMEM214, TMEM219, TMEM233, TMEM258, TMEM62, TMEM81, TMEM87B, TMEM89, TNFAIP3, TNFRSF1A, TNFRSF6B, TNIP1, TNKS, TNKS2, TNPO1, TOB2, TOMM22, TOMM40, TOMM7, TOP1, TOP2B, TP53INP2, TPM3, TRAF3IP2, TRAF7, TRAIP, TRAPPC14, TRAPPC6A, TRIAP1, TRIB1, TRIM37, TRIM46, TRIM49B, TRIM54, TRIM64C, TRIM74, TRIP12, TRMT1, TRMT11, TRNP1, TRPS1, TSC2, TSNARE1, TSPYL4, TTBK2, TTC19, TTC9B, TTI1, TTLL6, TUBD1, TUBG1, TUBG2, TUBGCP4, TUFM, TUT1, UBA7, UBAP2L, UBASH3B, UBE2Q1, UBE4B, UCKL1, UCN, UFC1, UNC119B, UQCRC1, UQCRQ, USP1, USP14, USP19, USP21, USP34, USP4, USP44, USP6, UTP15, VASN, VEGFA, VEPH1, VHLL, VIT, VMP1, VPS13C, VPS33A, VPS9D1, VSIG8, VWA8, WDR6, WDR81, WDR87, WNT8A, WWP2, XKR6, XPNPEP3, XRCC6, YIF1A, YOD1, YWHAE, ZBED8L, ZBTB46, ZBTB7B, ZBTB7C, ZC3H10, ZC3H7B, ZCCHC2, ZDHHC18, ZFP3, ZFP30, ZFP36L1, ZFPM1, ZFPM2, ZFYVE1, ZGPAT, ZHX3, ZKSCAN1, ZKSCAN5, ZMIZ1, ZMIZ2, ZNF112, ZNF180, ZNF226, ZNF227, ZNF232, ZNF233, ZNF234, ZNF235, ZNF276, ZNF281, ZNF296, ZNF3, ZNF335, ZNF383, ZNF394, ZNF408, ZNF469, ZNF496, ZNF512, ZNF513, ZNF527, ZNF540, ZNF569, ZNF570, ZNF571, ZNF573, ZNF585B, ZNF607, ZNF644, ZNF652, ZNF655, ZNF713, ZNF775, ZNF789, ZNF793, ZNF839, ZNF875, ZNRF3, ZSCAN21, ZSCAN25, ZSWIM7, ZSWIM8, ZZEF1
